Paper: PMC6650584
Source: Rummagene, which extracts columns of genes from supplementary tables. Genes are given as human symbols even where the study used another organism, and not in the table's order.

Column: fgene-10-00639.nxml--Gene_name
Caption: PTPRQ (MIM 603317; 3%), SLC26A4 (MIM 605646; 3%), and OTOF (MIM 603681; 3%) ( **Table 1**)  The detailed information of pedigrees with pathogenic variants identified in this studyTMPRSS3MYO15ANM_016239.3TMC1NM_138691.2ADGRV1NM_032119.3PTPRQOTOFNM_194248.2GJB2NM_004004.5SLC26A4NM_000441.1
Genes (8): ADGRV1 GJB2 MYO15A OTOF PTPRQ SLC26A4 TMC1 TMPRSS3

Column: Table_1.xlsx-Sheet2-Gene_name
Caption: http://deafnessvariationdatabase.org/, OMIM database (http://www.omim.org/), and HGMD database (http://www.hgmd.cf.ac.uk/ac/) with keywords “hearing loss” or “deafness” (**Supplementary Table 1**)  Click here for additional data file
Genes (201): ACTB ACTG1 ADCY1 ADGRV1 AIFM1 ALMS1 AP1S1 ATP2B2 ATP6V0A4 ATP6V1B1 ATP6V1B2 BCAP31 BCS1L BDP1 BSND CABP2 CACNA1D CATSPER2 CCDC50 CD151 CD164 CDC14A CDH23 CDKN2D CEACAM16 CEMIP CHD7 CIB2 CLDN14 CLIC5 CLPP CLRN1 COCH COL11A1 COL11A2 COL2A1 COL4A3 COL4A4 COL4A5 COL4A6 COL9A1 COL9A2 COL9A3 CRYM DCDC2 DIABLO DIAPH1 DIAPH3 DMXL2 DNMT1 DSPP EDN3 EDNRB EFNB2 ELMOD3 EPS8 EPS8L2 ERAL1 ERCC2 ERCC3 ESPN ESRP1 ESRRB EYA1 EYA4 FGF3 FGFR3 FOXI1 GAB1 GATA3 GIPC3 GJA1 GJB1 GJB2 GJB3 GJB4 GJB6 GPSM2 GRHL2 GRXCR1 GRXCR2 GSDME HARS2 HGF HOMER2 HOXA1 HSD17B4 IGF1 ILDR1 JAG1 KARS1 KCNE1 KCNJ10 KCNK16 KCNQ1 KCNQ4 KITLG LARS2 LHFPL5 LHX3 LMX1A LOXHD1 LRTOMT MARVELD2 MCM2 MET MITF MPZL2 MSRB3 MTAP MYH14 MYH9 MYO15A MYO1A MYO1C MYO1F MYO3A MYO6 MYO7A NARS2 NDP NLRP3 NR2F1 OSBPL2 OTOA OTOF OTOG OTOGL P2RX2 PAX3 PCDH15 PDE1C PDZD7 PJVK PMP22 PNPT1 POLD1 POLR1C POLR1D POU3F4 POU4F3 PPIP5K2 PRPS1 PTPRQ RDX REST RIPOR2 ROR1 RPGR S1PR2 SDHD SEMA3E SERAC1 SERPINB6 SIX1 SIX5 SLC17A8 SLC19A2 SLC22A1 SLC22A4 SLC26A4 SLC26A5 SLC4A11 SLC52A3 SLITRK6 SMAD4 SMPX SNAI2 SOX10 SOX2 STRC SUCLA2 SYNE4 TBC1D24 TBL1X TBX4 TCF21 TCOF1 TECTA TIMM8A TJP2 TLR2 TLR4 TLR5 TMC1 TMEM132E TMIE TMPRSS3 TMPRSS5 TNC TPRN TRIOBP TRMU TSPEAR UBR1 USH1C USH1G USH2A WBP2 WFS1 WHRN
